Source: Rummagene, which extracts columns of genes from supplementary tables. Genes are given as human symbols even where the study used another organism, and not in the table's order.

Genes (185): ABCC2 ABCD1 ACSF3 ALG13 AP2A2 APOE AQR ARCN1 ARHGEF7 ASPHD1 ATF4 AURKB B3GAT3 BCL2L1 BDH1 BIRC5 BRI3 BRME1 BUB1 BUB1B CASP8AP2 CBR1 CDCA5 CDCA8 CENPE CENPI CENPL CFAP299 CHAF1A CHMP4B COPA CPT1C CRNKL1 DDI2 DDX19B DENND4A DGKH DLL4 DPH6 DSN1 DYNLT1 ECH1 ECHDC1 EGR3 EIF2S1 EIF3E EIF4A3 EIF5A2 ESCO2 ESPL1 ESPNL FBLIM1 FGF14 FLAD1 FOXL1 GAB3 GNAS HCCS HNMT HSD17B10 HSP90B1 HSPG2 IFI30 IK IKZF4 INCENP ITGA11 ITGAV KIF11 KIF18A KIF4A KIFC1 LDAF1 LDB2 LIN52 LSM2 MAD2L1 MAT2A MAT2B MED16 MGMT MIDN MIS12 MLLT1 MPST MTA1 MTREX MYO9B NACC1 NAIP NANS NAPA NDC80 NEDD1 NENF NOTCH4 NRL NSL1 NUP205 NXF1 P4HA3 PAFAH1B1 PAQR5 PCDHGA5 PEA15 PIAS4 PLAA PLK1 PMF1 POLA1 POLR2A POLR2D POLR2L PPIH PPP2R1A PPP2R2A PPP2R5A PRAMEF6 PRDM8 PREP PRMT5 PRPF8 PRR13 PSMB1 PSMB3 PSMC4 PSMC5 PSMD1 PSMD14 PSMD7 RAB33B RAD17 RAD23B RAN RAP2C RBMX RFXAP RND3 RNF214 RPS29 RUNX1T1 SCD5 SDF4 SEC13 SF3B1 SF3B5 SFXN2 SIPA1 SLC16A1 SLC22A5 SLC29A3 SLC39A11 SLC46A1 SLC9A3 SMU1 SNRPD3 SNW1 SON SOX5 SRBD1 ST7L TAF2 TBC1D4 TBCA TIMM8A TMEM39B TOB1 TOP2A TPX2 TSLIG3C TSPAN17 TTK UBA52 UBB UBC USP40 USP42 VPS11 WDR41 WEE1 WNT8A XAB2 YIPF2 ZNF580 ZRANB2
Column: 13578_2024_1300_MOESM1_ESM.xlsx-CCF_2nd_round-SYMBOL

Paper: PMC11376028
